Paper: PMC11018113
Source: Rummagene, which extracts columns of genes from supplementary tables. Genes are given as human symbols even where the study used another organism, and not in the table's order.

Column: MCO2-5-e525-s001.docx-2-Gene_name
Genes (385): A2M, AADAC, ABCA1, ABCB1, ABCG2, ABI3BP, ABLIM1, ACAP1, ACAT2, ACCS, ACE, ACER2, ACHE, ACP4, ACYP1, ADAMTS4, ADAMTSL1, ADGRF5, ADRA1B, AJUBA, AK5, ALDH3B1, ALDH5A1, ALDOC, ANKMY1, ANKRD35, ANKRD36B, APLNR, APOE, ARHGAP45, ARL15, ARSG, ARTN, ATAD3B, ATG16L2, ATOH8, ATP7A, B3GNT5, BANK1, C1R, CAPG, CASKIN1, CASKIN2, CATSPER2, CCDC14, CCDC78, CCNA2, CD34, CD38, CD59, CDCA3, CDH12, CDK10, CDRT4, CENPK, CFAP45, CFAP54, CHERP, CHST1, CHTF18, CLDN11, CLEC11A, CLK2, CLSTN3, COL12A1, COL13A1, COL1A1, COL1A2, COL4A1, COL4A2, COL6A1, COX18, CPPED1, CPT1A, CPVL, CSGALNACT1, CXCR4, CYFIP2, CYP2U1, DAPK2, DDIT4L, DIAPH3, DLAT, DLC1, DLL4, DNAH8, DNPH1, DONSON, DPH6, DPM2, DRAXIN, E4F1, EDNRB, EFNB2, EHD3, EIF3CL, ELFN1, ELMO1, ELMOD1, ELN, EME2, EMG1, EML4, EMP3, ENPP2, ENTPD7, ESM1, ETV4, EXOC3L1, FABP4, FAM117A, FAM124B, FAM13B, FAM171B, FAM184B, FBXO24, FDFT1, FGF2, FILIP1, FOXP4, FRMD5, FSIP2, FSTL5, FUS, FUT8, FZD1, GALC, GATA3, GATD3, GBP4, GCAT, GCOM1, GIPC3, GJA4, GJA5, GOLGA8A, GOLGA8B, GPHRB, GPIHBP1, GPNMB, GPX3, GRHL1, GSN, GUCY1A1, GUCY1B1, H4C9, HAGHL, HCRTR1, HDAC10, HECW2, HEMK1, HERC5, HERC6, HES4, HEXIM2, HMBS, HMCN2, HMGCS1, HOGA1, HS6ST1, HSD3B7, HYPK, IFI27, IFI27L1, IFIH1, IFIT3, IL33, IL33R, INSIG1, INSR, ITGB3BP, ITGB4, KAT7, KAZALD1, KCNK6, KIF22, KITLG, KLF2, KNSTRN, LAPTM5, LBH, LCMT2, LENG8, LGALS9, LIFR, LIMCH1, LRCH1, LRP3, LRRC32, LRRC4, MAFF, MAGED4, MAGED4B, MAMDC4, MAPK8IP3, MAPRE3, MASP1, MATCAP2, MECOM, MEGF9, MEX3D, MGARP, MICA, MICALL2, MIDN, MMP15, MN1, MRC1, MRC2, MSL3B, MSMO1, MSS51, MST1, MT1E, MT2A, MTFR2, MTHFD2, MTSS1, MVD, MX1, MXD3, MYH10, MYL9, MYO15B, MYO18A, N4BP3, NEK2, NFKBIZ, NID2, NOMO3, NOSTRIN, NOTCH2NLA, NPIPA1, NPIPA7, NR3C1, NRARP, NSUN6, NTN4, NUAK1, OAS3, OBSCN, OLFML2A, ORC6, P4HA3, PALD1, PARP11, PCDH12, PCK2, PDE4D, PDGFD, PDHA1, PDK4, PEX5L, PGGHG, PHGDH, PIR, PJVK, PLAC8, PLAUR, PLD4, PLEKHA2, PLEKHG1, PLPP5, PLVAP, PNMA2, PODXL, POSTN, PPM1H, PPP1R3B, PREX1, PRICKLE2, PRND, PROS1, PSAT1, PSEN2, PSMG4, PTP4A3, PTPRG, PTTG1, QPCTL, RAB27B, RAB30, RAB3IL1, RAC3, RARRES1, RASGRF2, RASGRP3, RBM4, RBM6, RCAN2, RESF1, REXO5, RHAG, RHBDL2, RHD, RLF, RNF144B, RNF180, ROBO3, ROBO4, RRAS, SAMHD1, SCN4A, SCUBE2, SELPLG, SEMA3G, SEMA5B, SEMA6B, SERPINE1, SGSM3, SGTB, SHC2, SIRPA, SIRPB2, SLC15A3, SLC16A14, SLC17A9, SLC25A13, SLC25A27, SLC30A3, SLC45A4, SLC49A4, SLC9A1, SLCO4A1, SMAD3, SMO, SNCAIP, SNRPA1, SNX18, SOCS3, SORBS2, SORT1, SPAG7, SPDL1, SPOCD1, SPSB3, SPTBN5, SRA1, SRF, STC2, STK10, STRBP, STRIP2, SULF2, SULT1B1, SUN3, SV2A, SYNM, SYNPO, TBXA2R, TCF7L1, TEX30, TGFBI, THSD7A, TIMP3, TM4SF18, TMEM100, TMEM273, TMEM42, TMEM63B, TNFAIP2, TNFRSF25, TRIM24, TSPAN11, UACA, UBAP1L, UBE2C, UBR3, UCHL3, UNC5B, UQCC2, VAV3, VEGFA, VEPH1, VLDLR, VWF, WHAMM, WSB1, ZBTB46, ZCCHC2, ZNF362, ZNF519, ZNF692, ZP3, ZXDA
